Paper: PMC10545305
Gene lists read by software from the paper's tables and supplementary files (Rummagene). Names were converted to human gene symbols, whatever the organism studied; row order is not kept.

Column: medi-99-e22549-s007.docx-0-Regulator
Genes (46): A2M, ANGPTL2, APOD, C3, CCL2, CCN1, CCN2, CD14, COLEC12, CXCL12, CXCL14, CXCL2, EDNRA, ELN, FABP4, FAM3C, FOS, GREM1, IGF1, IL6ST, INHBA, ITGAV, JAK1, LGMN, LTBP2, LYZ, NR2F1, PDGFC, PDGFD, PDGFRA, PDGFRL, PLAU, PLXNC1, PTGDS, RHOA, SDC2, SEMA3C, TGFB1, TGFBR2, THBS1, TNC, TPM2, TRIM22, TYROBP, VCAM1, VIM
